Paper: PMC13544304
Source: Rummagene, which extracts columns of genes from supplementary tables. Genes are given as human symbols even where the study used another organism, and not in the table's order.

Column: mmc1.pdf-0-Gene
Genes (10): CX3CR1, CXCR2, DENND1C, DTHD1, IFITM1, IL19, LAX1, LILRB1, LIM2, SP110
